Paper: PMC9869179 (part 4 of 7)
Gene lists read by software from the paper's tables and supplementary files (Rummagene). Names were converted to human gene symbols, whatever the organism studied; row order is not kept.

Column: mmc2.xlsx-TCGA-LUSC-Unnamed_1
Genes (1468): SERINC2, ENTPD7, EGLN3, IL2RB, KCTD11, ARRB1, SNX22, NR1D1, SOX15, LSP1, CD5, TMEM40, MS4A6A, ZNF436, ANO5, LAPTM5, MYOCD, SAMSN1, TSPAN32, MAP4K1, RNF125, CDKN1A, SELENBP1, ATP2A2, CREG2, MT1X, IGFBP3, NCKAP1L, ITM2A, CIITA, ADA2, MAN1B1, IFFO1, PANX1, GNA15, USHBP1, SLC35A1, SRSF9, TMEM170B, MAPRE2, CRYBG2, TBC1D10A, KCTD5, PGM2, CLSTN1, CLEC9A, LILRB2, GYPC, FCRL6, STIP1, FGD5, ITGAD, CPEB3, STK4, MTPN, KRT6C, DOK3, BHLHE40, ATP8B3, ATOH8, GPSM3, ITGA9, BTBD6, CFAP20DC, SVIP, TFEC, ESAM, CELSR1, TRAT1, ARHGEF2, KCTD9, MMRN2, SLA2, PAQR8, SNX30, CHRNA10, TPD52L2, ARHGAP15, LCP1, SESN3, SNAPC1, DNASE2B, SACK1G, IMPDH1, CCDC66, SEMA4D, AKAP5, NCLN, NDNF, LY9, SLC3A2, BMAL2, MFAP4, TAL1, HSPB1, FLVCR2, SCD, CFAP70, HUS1, PGAM1, ZNF510, FMNL1, ITGB4, SQLE, CTC1, PUF60, STK24, PTCRA, HAS3, GRPEL1, GYPE, MANBAL, CYB5R2, LRRC63, PLCL2, MRPL17, EXOC5, RGS20, DSC3, GIMAP8, PDE5A, TMBIM1, EIF2S1, CREBRF, ALOX5, ACOT11, RUBCNL, NRG4, RPGR, ZMAT1, FABP5, P2RX7, RNPC3, TIE1, PABIR3, ATP6V1D, POU6F1, NRBP1, CDC14A, PTHLH, DOCK11, TBXAS1, LOX, TRIM38, C3orf62, FERMT1, FAM111A, MAP2K1, NRROS, IFT140, P2RY10, GJA4, DUSP7, MAST3, GTF2E2, STK17A, RILPL2, PPP2R5E, LNPK, ARHGAP30, TLCD3A, ASB2, MAK, BNIP3, PPP2R2A, SPATA6, NAAA, RNASE7, FAM184A, PPIA, IRF8, DDR1, TM6SF1, VAV1, KPNA4, SMAP2, RAB11FIP2, CFAP91, ARL4C, LDB3, DIPK2B, CMIP, HLA-DOA, NRIP1, CCDC125, PDK3, TRIM2, ALKBH5, ZFAND4, ARMH1, MOB3A, RGS5, PDCD1, SUSD3, LAPTM4B, CACNB2, MAP3K3, ADCY6, TREML1, ANKRD44, CALU, KIAA0408, AKT1, EPB41, TNK1, TMEM252, MSR1, LYL1, GPR87, TNFSF12, CD276, LARGE2, POFUT4, CLMB, EPC1, LCK, ZNF438, DPEP2, KLF15, CFAP221, TPD52, ABCA3, AFF3, CALHM2, DSC2, MYRIP, HSPA5, FRMD3, UTRN, GRAMD1C, COBL, TMEM95, NXPH4, LAMB3, DNAAF4, TAMALIN, RDH11, DIPK1A, GNA14, RABGGTA, CATSPERE, PACSIN3, CDCP1, SLC38A9, TSC22D3, ARHGAP9, PRNP, DDT, TMEM150B, SLC7A7, CD72, RAB11FIP4, UCP3, CKAP4, USP20, MLLT6, VPS13C, HLA-DQB2, TPBG, ZSCAN16, PTPN6, C8orf58, CLDN5, GIMAP4, NRN1, CRTAM, LRRC27, CCR5, SPHK1, RNF187, HSPA12B, ITGA2, ZC3H10, DEPDC7, ASPH, FUCA1, MDH2, XPO4, BAZ2B, TMEM243, ESYT3, FAM220A, BIN2, IL16, ENDOD1, ACCS, TMT1A, RAB38, ENO1, PLA1A, NLRX1, PDK1, AHNAK2, GJA1, HVCN1, TRPV2, RALA, ARMCX1, ACAP1, NTF4, TRAF3IP3, CLEC10A, CCM2L, KDM4B, WASHC2C, FHL1, ARHGDIB, SLC26A6, SEC31B, TFG, FGL2, OVOL1, SFMBT2, TAPT1, TANC2, ARHGEF15, SLC16A3, CYSLTR1, TWF1, F12, STAB1, DBNL, MS4A4E, IKBIP, ACSM5, B4GALT2, LAMC2, PYGM, PNPLA2, SELP, SAP30, ALDH2, FCGRT, CD34, PRIMA1, GGA2, CINP, SNW1, DSP, ACVR1, NCS1, ELL2, CORO1A, PPP1R16B, PPIF, LAD1, RUNX1T1, TUBB6, C9orf152, ASAH1, GPC1, SLC25A1, CEP126, PPP4R1, PNCK, FANCE, LIPA, TMEM220, IER3, TMX1, RPL8, NMUR1, LDB2, LRP2BP, HTR7, DYNLL1, NT5DC2, SYT15, ZNF19, SPATA13, PLOD2, USP28, PRRG4, TMEM125, MEAK7, EZH1, SFN, FAT2, RGS13, ZC3H12B, GYS1, SLC2A4RG, ARHGEF38, KCNA3, PPM1J, ALDOA, SNX12, YWHAG, INTS13, ZNF441, CLEC14A, BTN3A3, BTNL9, ZEB1, CHRDL1, PLA2G7, ZNF620, UBE2V2, PFN1, MFN2, HSP90B1, CD84, NOTCH4, ABCD2, PPM1M, HK1, SAMD3, DRC2, RCOR2, KCMF1, ICAM2, MAF, ADCY4, CCDC69, MPZL2, RFX5, MCOLN2, CFL1, PREX1, EFCC1, PLAU, VEGFA, PPP1R9A, IL36RN, PHACTR2, CFD, PRAM1, MICAL1, EMD, TMEM132A, SLC29A3, PLOD1, A2M, PARP15, FAM8A1, NPR1, NDEL1, CRACDL, GCC2, FCF1, PRELID2, DENND2C, RAB17, EMCN, CYP4V2, DNAJB6, BORCS7, YWHAZ, FOXF1, PGM1, FGD3, BRD8, CLEC12A, PRKAR2B, PLA2G4C, ERBB4, RHOJ, GZMM, NHSL2, CCDC180, ARPC1A, FGD2, GNB2, LPXN, SMYD2, LRCH4, CEACAM21, KLF2, ACTG1, FNDC3A, CYBB, SLAMF1, KIAA2013, CPSF2, JAG2, SEMA4B, DENND1C, SMOX, KISS1R, GIMAP2, LIMD1, FRRS1, MS4A4A, C1orf162, CD33, PCMTD2, ZNF69, PREX2, P2RY14, TBC1D10C, MRPL36, ARHGAP25, ZNF852, LAMA3, PRXL2A, S100A11, PTPN18, DDX41, RNF166, S100A2, CREBL2, CD22, PKNOX2, IL12RB1, ABI3BP, ITGB7, CSTB, SIGLEC7, MARCHF8, CD44, SLCO2B1, AGBL3, NTAQ1, TIPE2, YPEL3, ASCC1, NCF4, SHISA5, TSKU, FHL2, AP2S1, ACE, ZBED3, LY86, VIP, CTAGE6, PEAK1, PRUNE2, PIP5K1B, LIMD2, PLXNB3, PPP1R13L, C4BPA, SHE, PATL2, ICAM3, DNAJB1, HLA-DPB1, LOXL2, USB1, NOVA2, SLC46A3, BZW1, TNFRSF1B, CSRP2, BEST1, MARK3, MAGI1, NOL3, SACM1L, PFN2, CCDC127, PPP1R14B, PIK3C2B, TBCEL, KLRC4-KLRK1, SYNJ1, DNAH1, TBX21, FLI1, ENO2, CCDC91, GBP6, PXMP4, GRAP2, HSD17B11, ITK, GPR162, CD4, RPN1, ZFHX2, WDR45B, KLHDC1, CNTRL, SPOCK2, SGSM1, XYLT2, CD37, PGR, AKNA, FAM78A, NCAN, TMEM86A, KDM3A, DAPK1, MSANTD3, TIGIT, RHOC, RABGAP1L, MIF, PDIA4, TTC21A, SECISBP2L, NMB, CNNM3, BOLA3, HMGCR, DDO, SH2D3C, ICOS, STMP1, PRICKLE3, STAC3, SESN1, KTN1, FCMR, PCM1, GCSH, COXFA4L2, KCNAB2, MS4A7, GAPT, CYFIP2, ZFP36L1, TARS1, UBASH3A, WSB2, SAMHD1, JADE1, ACACB, EPS15, BNIP3L, KDELR1, CA9, KLRB1, SH3GL1, MED10, ZNF75D, EIF2S2, EOMES, ACRBP, IZUMO4, GDPD5, SACK1B, GJB3, ATP8A1, C2CD2L, PLCG2, MS4A15, PLD4, LRCH1, CCRL2, CARD8, SYNE3, WASF2, TMEM54, IL12B, MGP, HPRT1, NDE1, RAB22A, ZMYND15, CLEC2D, LDHA, TRIM29, STC1, CD1C, RECK, HAVCR2, SDC1, RIPOR2, UTP14C, EIF5A, GALNS, AVPR2, SELPLG, KANSL1L, GHRL, KMO, PHF13, SLIT3, LY6G5C, CD160, PIK3R6, AK4, PTGFRN, TSC22D2, NIPSNAP3B, ARRB2, DPY19L3, CXCL12, PPARD, COQ8A, VLDLR, STIMATE-MUSTN1, GIMAP7, UQCRC1, ZNF708, ENTPD1, CD8A, PLEKHN1, PIAS1, EMC1, SLAMF9, ATP13A4, TSGA10, SIT1, SLAIN1, MVB12B, FFAR4, DOP1A, SLC37A1, JPT1, SASH3, KAT8, FTSJ1, JUP, FAM13C, TSR1, VDAC1, MRPL39, TMEM123, NR5A2, LTA, COPZ2, ARHGEF6, SLC25A30, KLHL6, ZAP70, NRG2, MUSTN1, HAPSTR1, GPRASP1, FNBP1, KDM5B, UBL3, MDM4, MAB21L3, TRIM22, HLA-DPA1, ANXA2, PPM1K, FAM47E, FLT3, FAM13B, GLIPR2, SHMT2, ZNF43, RIPK3, HSP90AA1, TASL, PLIN3, MPEG1, GBE1, DCDC2, PILRA, SEPTIN6, KLRG1, GARS1, OTUB2, HDLBP, GJB6, WDR35, TRANK1, CRYAB, TUBA4A, SFXN2, CD74, ZNF540, PFKFB3, APBB1, PTPRM, ADPRH, FRY, CCR2, RNF180, RASL12, LMOD1, SLC22A23, ECSCR, FAM124B, SCIMP, CC2D2B, WDR17, CXorf65, YBX3, SH3BGRL, FCRL3, HSF1, CLCA2, SOWAHC, GSDME, APOL1, SMPD3, PLCH1, IL18R1, SLC8A1, C1QB, WDR54, MTFP1, SPAG8, SYNRG, HIF1A, DENR, AHI1, SIRPB2, IKZF1, TXNIP, GKAP1, NCOR2, NOSTRIN, SEMA3F, ZEB2, CLIC2, CD302, HILPDA, DOK1, SLC38A5, CALR, ERO1A, ACADL, LILRB1, KIF21B, SP110, IFT88, IRAK1BP1, ICA1, GBGT1, ZNF395, NFAM1, PGAM4, YKT6, LGALS2, GPR171, EIF4H, PGM5, ARHGAP31, KRT5, HERC1, BTBD9, CD40LG, TPI1, SIGLEC8, PLEK, SORBS2, ARLN, PDLIM5, ASPA, PECAM1, RPS6KA2, FBLIM1, ANKRD55, COL4A4, N4BP2L2, SPSB1, WASHC2A, CTSS, MIMS1, LIMA1, RASGRF1, WIPF1, GIMAP5, P2RY1, CXCR6, CETP, TRPV4, PGS1, RASSF3, ITSN2, CHPF, GAB3, ISCU, ZC3H12D, PKP3, JAG1, SASH1, P4HB, PLCB2, B3GNT4, RHOBTB2, MKNK2, ITGA8, RNF141, NME5, HRAS, SOAT1, KHDRBS2, IKZF3, KCNJ5, IGSF6, RNF223, NEGR1, SPN, PDIA6, FZD4, RASGRP2, PSMC1, APOC1, GBP4, LAMA2, SPANXN1, DDIT4, GPI, ACTN1, ANGPTL1, STAT5B, ZNF124, C2orf92, TTC28, CFP, NDRG1, SYTL3, FAM110C, NR3C2, DMXL2, LDLRAD4, SACK1H, OXSR1, RALGPS1, MANF, LPAR3, RAB37, LPL, GPRIN3, CCDC170, KIF27, CAB39L, FAM167B, SEC23A, DAAM2, RND3, PTPN22, ARRDC2, ABI3, FAM221B, CACNA1D, HDHD5, APOL3, PYGL, ENPP4, S100A16, IL2RG, FAR2, PPP1R12B, HCFC1R1, DOCK4, SNAI2, TMEM63A, CALCOCO1, RGL1, C8orf34, ARGLU1, GANAB, DOCK2, EIF6, TMEM134, ANK2, PGPEP1, PFKL, CD247, STARD8, MXI1, USP54, GZMK, ANGPTL4, GNGT2, P2RY2, MTCH2, PLEC, ZNF366, YWHAE, NRIP2, ZNF385B, SIRPD, ITGAL, P2RY8, MRPL37, AQP4, CARMIL2, MINDY1, RNASE6, NDUFS6, CD53, MNDA, PHTF1, C1orf198, SNX20, DOCK8, AFDN, SCAI, SH2B3, SLC51B, KCNA5, IRF6, PPP2R5B, CSF1R, MVD, TSPOAP1, SERPINB5, PLOD3, SERPINE2, CCR4, MNAT1, CRCT1, PORCN, JAML, MRGBP, COA8, PLEKHB1, TRAK2, KANK2, LYRM9, PIGR, HID1, UBC, FNTB, GRAP, IKZF4, ALDOC, AIF1, PYHIN1, ARRDC5, COL4A3, TMEM65, FRAT1, RAPGEF2, ADH1B, MCC, DPYSL2, ING2, POLD2, SLC15A3, C11orf21, LEPR, FSCN1, TCAF2, NCKIPSD, NCF1, GDPD1, TAGAP, RAP2B, SLC38A2, AKAP11, FOSL1, BCAP31, ABCA8, COX8A, BCL10, GPR174, DEFB103B, COL6A6, GMFG, ZFP2, STAT5A, MPHOSPH8, AMY2B, TNFRSF12A, TCP11L1, KRT6A, NLRC4, ANKMY1, CTSO, FAM209A, IL11, PSEN2, TMEM184B, CERCAM, OSBPL10, TNRC6C, HLA-DMA, PHLDA1, ALDH4A1, ZFYVE21, ELMO1, FLT4, ACOXL, NSUN7, CDCA4, PDIA3, RASSF5, SCTR, HOMER2, BICRAL, DCP1B, MYO7B, PLEKHG3, CDO1, PC, CD109, EIF4EBP1, DDIT3, EGLN1, PRR15L, RNF130, WDFY4, TTC16, IRS1, TRIM16, PLP2, NLRC3, OR9Q1, GGTA1, LYZ, CIB1, RCE1, PNPLA6, SATB1, KRTAP21-2, PLCL1, ZNF214, PFKFB4, SYNE1, CD2, CEP170B, S1PR4, HRH1, MMP14, FBLN5, KRT16, PAN3, CABLES1, CST7, DHH, GPR20, MASP2, GCA, ARMC9, EXTL3, CA12, RMDN2, CTSW, SLC25A45, TLR8, IL11RA, CD3E, ZNF385A, MTURN, INPP5D, SH3BGRL2, PIK3R5, TNS2, HK2, ITGA5, CD96, GIMAP1, KDM7A, SERBP1, TMED9, HSH2D, MPI, PDLIM1, TXK, CD226, ANKRD37, ARL8B, CYP2U1, ANXA6, PIEZO2, DLGAP5, MAPK6, NECTIN1, MAP6, BAIAP2L1, VKORC1, IVNS1ABP, C5, CCDC30, GTSF1L, STX1A, FOSL2, RASSF2, TKT, ARHGAP12, FOXO4, KRT17, SLFN12L, GPR65, IQSEC3, SLC25A20, STK33, BMF, IGFLR1, IL3RA, TGFBI, SCN7A, GJB5, MGAT4A, CASS4, FGF11, PPP1R3B, SCML4, NSDHL, LIG4, CDHR1, CDYL, UNC13B, MYCT1, XCR1, SEPTIN4, DDX5, GMIP, TXNDC17, DELE1, RNF146, SHC1, PARD3B, RASA4, CAPN1, OR4F3, SPNS3, ZNF493, SACK1A, ARPC2, DARS1, CAPN3, RASAL3, ANKRD10, CAGE1, ESYT2, B4GALT7, CEP162, MPHOSPH6, GIMAP6, RCSD1, RFTN1, BEND7, NPEPPS, ENG, CBX7, FCHSD2, TAX1BP3, GLG1, PPME1, TNC, NCR3, PPM1D, BTN3A1, SLC43A1, DSG2, CELF2, ABCA6, TNFSF13, GASK1A, ITIH3, GALNT2, NHLRC3, ADORA2B, GNAI3, ACSS3, DYNC1H1, LMO3, ARL4D, LRRC42, PGK1, PGF, ABCA9, CCDC39, TMED10, KRT19, UPP1, APBB1IP, CSF2RA, SP140, HCAR3, ADM, NHLRC4, P2RY13, TBC1D24, ZNF763, ZNF396, CD1E, SOWAHD, PLEKHO2, ID2, S100A10, FYB2, MYO5A, PTGDR2, KCTD12, MARCHF1, ADGRD1, RASGRP3, USP44, EPM2A, ZNF169, CD300LF, DVL2, PPFIA4, MS4A14, EVI2B, BTK, SIGLEC1, CD52, TMEM102, CORO7, OSCAR, CCT5, PTPRC, GOLGA5, PERP, PFKP, PRELP, FAM3C, DHX58, TUBB2A, CADM1, PKM, GLCCI1, ARHGAP18, RAI2, IL1RAP, SH2D1A, PPIB, CXADR, PHLDA2, TMEM192, COL17A1, GNG2, LGALS9, CARHSP1, DNAJB2, OTULINL, MEF2C, SHROOM3, ARHGAP44, STYXL1, NIPA1, BTLA, ZCCHC18, CD6, GAPDH, THEMIS2, SPI1, FES, ZFP3, FRMD4A, PTPRH, ADSS1, CSE1L, GAMT, PI4K2A, BNC1, SSR1, SLA, IGFBP2, HLA-DMB, KRT14, MDH1B, WDR19, MRPL3, CXCR3, RTP5, EIF2B2, WNT7B, ATP6V1E1, SAP30L, P2RX1, ZNF512, PAPOLA, PDE1C, GJB2, PEDS1, SLC2A1, IL34, EXT1, MAN2A1, LAIR1, WASF3, NRG1, GIT2, PIP4K2A, APP, OR52N4, SIGLEC14, KRTAP4-2, SH3BP5, AK9, SORBS1, AMIGO1, DOK2, ZNF792, RPN2, PPP1R3G, NEK3, ABTB1, ATP11A, STARD9, BTN2A2, CD79B, ADAMTS10, SNAI3, ERBB3, RHOH, HLA-DRA, IL10RA, RGL4, P4HA1, WAS, RNF19B, ATP2A3, P4HA2, CCDC200, EMC9, CSNK1A1, PRKCQ, C1QA, SLC18A2, CDH3, THOC7, MYO1F, MCOLN1, PDE6G, PARVG, CYP27A1, OSMR, VASH1, TLR7, GSS, GDF10, FERMT3, FLNB, PLXNC1, PDE1B, MXD1, SLC16A1, COL7A1, SEPTIN1, C16orf54, RIN1, GALNT3, UBA7, CYRIA, CGNL1, MFNG, TMEM273, P3H1, CD1D, SLAMF6, GNG7, TESPA1, RBP5, SETDB2, ACBD4, PRKCB, CNRIP1, FAM162A, PATL1, CMKLR1, SIAH2, N4BP2L1, SDHA, FAM149A, DOCK10, ERG28, VDAC2, STC2, FHIP1A, VEPH1, GNAI1, BCKDK, AP3S1, CACNA2D3, TYROBP, SERPINE1, GPBAR1, STON2, ANKRD13A, KRT6B, TUBA1C, BAG3, ADAM33, DST, TGFB1, CYTIP, CIMAP2, SLC6A8, INMT, CR1

Column: mmc2.xlsx-TCGA-MESO-Unnamed_1
Genes (46): ITGB4, GPI, MAML3, LDHA, PGK1, PLAUR, SLC2A1, TPI1, SLC16A3, AMZ2, ORMDL2, TBC1D2, FLII, ING3, MTHFD1L, ANGPTL4, BNIP3, ERO1A, WFIKKN1, EGLN3, GAPDH, ALDOA, CA9, RRAS, P4HA1, SPAG4, PKM, ENO1, MIMS1, DUSP3, GYS1, ENO2, GAL3ST1, COMT, AK4, B3GNT4, PFKFB4, ADAM8, TACO1, PFKP, C1QL1, C2CD5, SLAMF9, PPP1R3G, HK2, WDR54

Column: mmc2.xlsx-TCGA-OV-Unnamed_1
Genes (241): CCDC107, DENND5A, PMM1, IPMK, FAM177B, OSGIN1, PPP2R5B, TFAP2B, CD5, LGALS1, MYO1C, PDK1, VAMP3, CIART, SYTL2, BCL6, ZNF239, SQSTM1, PGK1, ZSCAN26, CHI3L2, CALML5, INSIG2, HPRT1, SLC25A1, GSC, MSMO1, PKM, UBR2, NECAP2, NUDT18, HK2, RNF145, MERTK, SOD2, MTFP1, NNMT, CACNA1B, CLTB, ZSCAN16, FOXI1, IRS4, GABBR2, SAA2-SAA4, TMEM222, IL32, BNIP3L, DHCR24, SPSB1, CD44, FOXD4L1, SULT1C3, SAP30, ZKSCAN8, NDRG1, ADM, ACSL1, MRAS, FAM43A, ALDOC, PPFIA4, P4HA1, UPP1, S100A10, PLOD2, DUSP3, FGR, OSMR, FBXO32, HS3ST4, ACTN1, NOL3, RHOA, SLC16A3, RASSF1, STC1, RARRES1, DDIT4, VEGFA, CAPN1, BNIP3, PDLIM2, ATP6V0D1, ENO2, HSPA6, YARS1, PGAM1, NXPH4, CXCL1, PFKL, KCTD9, ANGPTL4, EGLN1, SLC2A3, SREBF1, ENO1, MBTD1, MUL1, CTSB, CAST, PFKFB3, ZBTB37, ECE1, PPP2R2A, DIRAS2, DAPK2, COXFA4L2, MKNK2, PLAU, PRP4K, GPLD1, CLIC4, SLC39A8, CAMP, RELA, FEZF1, PXDC1, MYO5A, SLC39A14, PEPD, TPI1, TMOD1, SARS1, TCAF2, TMEM102, APLN, PTGS1, NR1D1, CA9, C1QL1, ANTXRL, SDHB, BHLHE40, GBE1, P4HA2, SPAG4, ARPC1B, SPP1, ZKSCAN3, TSPO, ACTB, GAPDH, HERC3, PGM1, PFKFB4, ARLN, CCL2, STC2, STX12, CARD19, NOCT, SEMA6D, FBXO42, PIGM, HILPDA, AK4, TASOR2, SH3GLB1, NCKIPSD, FAT2, ZNF311, VKORC1, ALDOA, PPP3CC, C8orf58, BCL3, POFUT4, PYGL, OR13C4, ZKSCAN4, RPS6KA1, PDZK1IP1, PBX2, BSPRY, SBNO2, ZNF654, RORA, PFKP, ITGB3, LOXL2, PRELID2, TMEM239, TTC9, WFDC5, ALDH5A1, ANKRD37, ERO1A, FTH1, SAA1, TUBA4A, NFIL3, SENP6, GYS1, FAM162A, PTGER2, SLAMF9, PTGS2, TPRN, PRIMA1, PDE7A, XPNPEP1, TWF2, HK1, HMGCL, GPI, ZNF519, KRT6A, CSTB, CAPZB, PLAUR, CEBPD, MAP3K6, PIAS2, EIF4H, SGPP2, KRT19, TREM1, STX1B, GRHPR, TNIP1, PPP1R3G, TAGLN2, KCTD11, EFNA1, ZNF736, SLC2A1, LDHA, ZNF682, DOCK11, PLIN2, WDR44, DHX35, ITGB6, EGFR, LPAR3, STIM1, SUSD6, BCKDK, CCDC34, KDM3A, SEC61G

Column: mmc2.xlsx-TCGA-PAAD-Unnamed_1
Genes (337): TAGLN2, UBC, CLK3, ALDOA, HS3ST6, SNAPC1, NDRG1, COX6B2, PPP1R3C, FGF11, ASPRV1, PPFIA4, SUN1, HILPDA, ECE1, MXI1, KRAS, IL1RAP, TGM2, HK1, UBE2H, PDK1, ZNF124, PPME1, KMT5C, CYP27C1, GPI, CD109, CAST, RNF103-CHMP3, TM9SF4, EPC1, MAN1B1, MSANTD3, INSIG2, AHNAK2, TMEM91, DDX41, ATG12, RIPK1, GRIN2C, PKM, RHOU, MROH9, FOXL1, GYS1, ITGB4, B4GALT5, CARD19, ST6GALNAC3, IGLON5, FRAT1, SLCO2A1, LKAAEAR1, STARD7, FSCN1, TPD52L2, TGM3, ATG9B, EIF4H, OR2J1, ZBED3, EGLN3, PLEKHG5, PGBD2, PIP5KL1, ENO1, AGRN, ABLIM3, SLCO4A1, MIMS1, B3GNT4, ZNF879, ADCY4, MAP2K1, CDK16, XCR1, FOSL1, LAMA5, TNFRSF10D, TP73, SLC20A1, GARIN5B, DARS1, HJURP, MTMR10, ALDOC, PAICS, RTL8A, KIAA1191, STT3A, HSP90B1, EMCN, IGFBP3, BHLHE40, KCNN1, PTK6, G0S2, BZW1, RELA, MAFF, ATG14, ADCYAP1R1, PCDHGA4, PRC1, TPI1, ERMP1, PLK4, PLXNA3, LRP4, SLC75A1, GRHL1, SLC16A3, RAMP3, SULF2, KRTAP5-7, BNIP3L, TMEM178A, SLC35F2, ODAD1, ITGA2, TMEM225B, SIX4, SPRTN, HOATZ, ARHGAP24, TPTE2, ENO2, ARLN, SFXN1, OSER1, FNTB, ANXA1, ERRFI1, FAM3C, MEAK7, OR8G3, ADSS1, PLOD1, SLC10A2, MPZL2, PRSS53, IGF2BP2, NXPH4, FHIP1A, PXN, APOL1, CSTF2T, GANAB, HAPLN1, ESYT2, GPER1, PPP2R2A, CFAP96, AIG1, AMBN, STC1, RP1L1, CSN2, ESM1, TINAGL1, OXSR1, MELTF, ENTHD1, ITGB6, ZNF395, FNDC11, PPP1R15A, NFIA, PFKFB3, GRAMD2B, PCDHGA1, ZNF689, KISS1R, SPIN4, JAM2, RCOR1, YWHAG, EPHA2, KCTD9, PTPRU, ARL6IP6, BMAL2, DNAH11, SELP, SMURF1, CFAP45, FAM171A1, COPS7B, NARF, LOXL2, ASF1A, PGAM1, FGF23, SDC4, MET, MYRIP, PGK1, HTR5A, KDM3A, PATL1, ACADM, PNCK, ARRDC3, YEATS2, TANC2, UBA6, HOXB1, MROH6, NPEPPS, CDCP1, CABP7, IRX1, RTBDN, TMEM150C, PTHLH, DSG2, RNF227, ITGA3, LAMC2, FKBP9, ZBTB24, KCTD11, GRPEL1, CPOX, CD44, CDH3, SEMA4B, FNDC3B, TMCC1, SH3BP2, FOXJ1, FXR1, GBE1, ANGPTL4, CP, PTGES3, GJB3, ERO1A, E2F7, ESPN, GJA5, MNAT1, ADM, NR1D1, LPIN3, APLP2, B3GNT5, APLN, FAM13A, PCDHGC5, MGAT4A, RFC2, POFUT2, SERINC3, MTFP1, P4HA1, FBLN5, COXFA4L2, MEP1B, VWA3A, INSM2, RMDN2, SUMF1, CALCA, PLOD2, PORCN, MNT, ABCC6, GIMAP7, PPP1R3G, DDIT4, PLEC, TAF7, NUP62CL, POFUT4, WDR54, TCHP, DYNC2I1, MS4A4E, NMB, DPY19L1, ANGPT2, GLRA2, GAPDH, MRGBP, KRTAP20-4, CSNK1E, PHLDA1, HK2, CSTB, SLC2A1, SEC14L3, ANKRD37, LAMB3, WDR45B, PIGA, MALL, NCKIPSD, ADCY8, PTPN12, ZNF641, KRTAP4-7, SHE, CELSR1, EREG, KYAT1, PDCD4, HOXD10, ASCL1, TNNT1, RNMT, CDKN2D, DDIT3, AK4, SPAG4, CCNG2, GPX5, CST8, P4HA2, NOG, PFKFB4, TMEM185A, ANLN, LDHA, VEGFA, TNFRSF10B, SLC6A8, PPP1R3B, FAM120B, MCM9, PFKP, TSC22D2, SMS, NPPB, ZNF37A, MPZL3

Column: mmc2.xlsx-TCGA-PCPG-Unnamed_1
Genes (1209): TOX2, NSUN7, ASTN1, IRAK1, MRTFA, VWF, NECAB1, TRNAU1AP, AP3B2, ITPRIP, RNF166, CCDC184, TGFBR3L, EXOSC5, PSTK, TRAPPC13, MMP9, C4orf50, FOXP4, CEMIP2, TMEM132A, CA9, RNF175, MID1, RNASE10, SESN3, OSGEPL1, RAC1, BRDT, CLPP, GIMAP5, UQCRH, TSPAN15, CCDC82, ANP32A, KIAA1328, APBB2, SNRPA1, PLAU, SCARF2, EEF2, PROSER2, CDC42EP1, BMERB1, LAMB1, NOTCH1, STK4, DEMA1, MARCKSL1, RTN4RL1, ARLN, P4HA1, CHST14, PTER, LAMC1, MB, FCHO1, GNB2, RPL10, SPOCK3, BYSL, PLEKHJ1, CEACAM21, POLK, GUK1, NR2C2, EGLN3, LY96, PTPN23, CADM4, KBTBD11, EIF4EBP1, SLC2A1, GRAP, CALCRL, CETP, PRDM15, YPEL4, NETO1, C22orf42, FAM161B, USP35, CHSY1, SHANK2, DHX37, HLA-G, NTNG2, CLIP4, TIE1, KCNK9, DYRK2, ESM1, CIMIP2A, AFAP1L2, XYLT2, ECSCR, PLA2G2C, C20orf202, CPA3, FAM3D, BMP1, USP3, MYO1D, ATM, NECAB2, ADAMTS7, ZNF441, DAPK3, TGIF2, TCEAL6, ARHGEF7, YBX1, BCAT1, THAP9, DSEL, PLXND1, ATAD1, COL6A2, MTSS2, LONRF1, ALKBH8, SKI, PPM1F, ING5, SINHCAF, SLITRK6, PRAG1, GNGT2, TUSC1, MPHOSPH10, C16orf82, CDK19, MCHR1, LYPLA2, S1PR1, HSBP1, GIPC3, SPCS3, NPHP4, GRAMD1A, RANBP6, PRSS23, CSK, TOR1AIP1, ADARB2, UNC13D, RMC1, MIPOL1, TRPC4, KIAA1586, SCAMP1, NREP, MPI, CYLD, TMEM51, TMEM74B, DIPK2B, PTCD2, RICTOR, SCARF1, ADGRF5, P3H1, MMP11, NCF4, IGFBP2, EEF1D, OLFML3, C5AR2, SOBP, LMO4, LMAN2, PCF11, INPP5F, KCTD11, APH1B, RNPEPL1, TRIM28, SEMA3C, PCSK6, USP30, PPP1R13L, GPER1, ENO1, ZYX, LHFPL6, NT5C, ABCA4, MAP4K4, PRKCE, RPS8, PRKAA2, IGFBP7, BEX4, KDM3A, DENND2A, CDH6, PLEKHA3, CAMK2G, ZSCAN1, TAX1BP3, BLOC1S4, DIABLO, CALHM6, PWWP2A, AQP1, RNF214, SH3RF3, SUFU, PLOD2, PPP1R9B, MGAT4C, QRFPR, KRT1, ANXA7, KCNJ4, ITGA1, FLT4, TRNT1, PTPRB, EML6, SPARC, HK2, TMTC4, CASP4, PHC2, POLR2C, SERPINH1, FHOD1, INF2, PTGS2, KCNE4, LRFN3, ANXA11, HILPDA, ZC2HC1A, NAP1L2, MYO10, SSBP4, MMRN2, FDXACB1, CFAP95, LRRC32, FBXL2, AMT, RLIM, PRMT2IP, BAX, ZNF391, SEC31A, UBAC2, HCLS1, SCFD1, RLF, DDX6, ANGPT2, ADAT3, PLEKHG1, DPY19L3, KIAA0319L, SLX9, AOC1, FOLH1, GPR27, GYS1, FLRT2, ADPRS, HDHD5, SLC2A3, KCNS3, NEU3, FES, WNT3, KCNIP2, YIPF6, PARP2, ZNF33B, COLGALT1, NAT14, ARPC5, AMER2, SZRD1, PLOD1, SMPDL3A, TMEM170B, PTCRA, CYBC1, PPFIA4, C8orf58, ACTL8, SNX19, GNB1L, ODR4, BID, TPRG1L, COL17A1, PNCK, COL5A3, EXOC3L1, TATDN3, CLIC1, C1QB, GRWD1, CYFIP1, HDAC3, MRPL14, NDN, COPB1, CLEC4G, PPIC, PGK1, PLXDC1, RARA, CSRNP3, COL4A1, PTGES, SHANK3, KCNAB2, ATP8B1, SEC14L1, CCM2L, RHOJ, THUMPD3, ELOVL1, OLFML2B, ZNF674, MTF2, ARHGAP25, SLC19A1, PPIG, ULK1, CLCNKB, NDUFB2, ZDHHC16, ANKZF1, NIM1K, ITGA5, WDR19, MYH9, GAL3ST4, TMSB4X, TMEM229A, SLC22A23, MTFP1, ARL4A, ARHGEF39, AHR, PHACTR1, SCN3B, ESAM, TRAM2, MFNG, EXOG, SHROOM3, PCDH12, MNMIP1, VEGFA, CTXN2, KIDINS220, ERCC8, TRAPPC9, CSF1, BMPR1B, MYADM, TMEM123, CYSLTR2, PFKP, KCNE3, POU6F2, CCDC88C, PPP4R1, PLVAP, FIGN, TTC23, ITSN2, PODXL, S100A3, CD47, NRAS, PSMB2, FABP6, WDR7, CRK, FKBP1A, MUC12, MVB12B, PTP4A3, KCNQ2, PFKFB4, ACOX2, POFUT4, KCTD15, NPAT, MAPK13, CD79B, DNAJB14, CTRC, CACNA1C, DOCK3, PLAAT1, NKIRAS1, SATB1, TRIT1, PDGFA, ATAD2, NOTCH4, RAP2B, PRRT1, TAF9, SLCO1C1, SLC16A1, C1QTNF12, THUMPD1, ARHGEF10, DDX41, NUDT18, CRB1, MCTP2, CNTRL, TAFA5, B3GALT6, CEP57, MYL6, DNAJC17, MED27, HOMER3, WDR54, TMEM37, NAP1L1, ARHGEF11, NOX4, RCC1, BLCAP, TSPAN9, CABP1, ZNF197, TLCD3A, AP5M1, GSDMD, TYRP1, RGS4, KIAA0040, FAM216A, IL3RA, DDX25, STING1, TENM2, TPSD1, RIMOC1, ELMOD2, GAPDH, TBC1D10A, ZNF599, CLN8, VSIG1, JAG2, TBC1D26, MYCT1, RINL, ZNF395, OLFML2A, SRSF8, BATF3, PRDM11, GPR139, DARS1, ANXA1, RPL3, CLEC2B, MBD3, ATP13A5, OSGIN2, DTX2, TNFRSF1A, GPC3, TMEM145, STAB1, RBMS2, EPHB4, ORC2, RD3, CGNL1, ARID5A, VWA5B2, CD248, TFAP2C, BNIP3L, SHQ1, SLC16A13, ERCC4, SP4, USHBP1, MYOM2, CFAP74, LDB2, FZD10, C1QTNF6, DIXDC1, ZNF157, QKI, CD1D, BACE2, B3GNT9, SH3GL1, SUPT7L, HTR5A, API5, ARHGEF9, ANKS1A, SLC44A2, CEP89, MS4A2, A4GALT, CLN3, DEFB1, MYO1C, HYCC2, PLCXD3, ZNF570, CLCNKA, MXI1, IGF1R, TPBGL, FAXDC2, IFITM3, MYLK2, SFXN3, BATF, ABCC9, SLC1A6, AGPAT2, TPSAB1, EPM2AIP1, ADAP2, DDX54, EFTUD2, RCC2, CD93, SEC14L3, NRXN3, TMEM26, TSPAN14, TRIAP1, PPP4C, TTYH3, SLC43A3, KIAA0586, DNPEP, ALDH5A1, DDIT4L, VSIR, HOXD9, ARRB2, CFAP43, PDLIM2, TCAF2, AMZ1, SQOR, DENND5B, ADSS1, APLNR, SRGAP1, SLC12A9, IDH2, HAUS3, PYCARD, ADGRA2, KHNYN, ENTR1, CNTNAP4, TMC6, EXOC1, SORCS3, AGRN, ELK3, NUDT1, FAM110B, SDF4, TLK1, ZNF181, RAB5A, GPR63, R3HCC1, GABRD, PHOX2A, CASP6, ATG9A, EIF4E2, CDKN2C, CRBN, CDH13, ZBTB41, CEP19, KIAA0825, APLN, IKZF5, CPEB1, SPACA3, PDK1, RAB32, REST, METTL25, UBE3D, ZNF282, WDR1, NECAP2, UPB1, PLOD3, TBXA2R, SPEF2, ADA, METTL6, PDAP1, TAGLN2, TSC22D1, DAZAP2, KRT82, PARD3, IL17F, CADPS, FBL, ARPC1B, PRTG, FASTKD3, LYZL6, P4HB, B4GALT2, ARHGDIB, DOCK6, RGCC, KCNN1, WRAP73, FCN3, LIN54, CROCC2, SCRN3, APBA3, GLI3, OSBPL6, C3orf18, WDR48, C7orf25, FJX1, SAV1, GGACT, GABRA2, GJC1, PPP2R1A, EIF3D, NEIL2, CDC42EP5, ENDOG, CCDC148, SRMS, TMEM250, SERBP1, ZNF195, ERVV-1, GPX8, TUBA1A, LOXL3, RSPO1, LIPT1, FASTKD4, TCHP, FNBP1L, ANKRD42, ERO1A, DGKD, ERFE, RPL11, IL15RA, EGFL7, CNKSR2, CCNJL, TBC1D30, P2RY1, TUB, ASIC4, BCL2L12, SRGAP3, FAM9B, NDRG1, CCDC90B, COL18A1, MRPS30, IL17RD, SHROOM1, LMNB2, EGLN1, LARGE1, MCUB, SEC22C, SPAG1, PGM1, CALU, C1QA, ALPK3, SOX11, LYPLA1, ADSL, PRR5L, CMTM3, PUS3, KITLG, ECE1, NHSL1, BET1L, FNDC11, PES1, RPS9, LOXL2, ORC4, BGN, STXBP5L, PDE4C, KLHDC1, UACA, UBAC1, LAYN, SLC16A3, CFAP251, VWA1, KIRREL1, MPV17L, VAMP5, MIF, CASP10, SMIM3, VMO1, FBXW5, FAM78A, CLEC4C, SLC49A3, PCDH17, CRYBB1, SH3GLB1, CALM2, TMEM126B, FHL3, TCERG1L, WDSUB1, HLX, CD209, NELFB, ALKBH5, SIPA1, RPS19, CD28, TMEM161A, GOLGA2, PFKFB3, ICOSLG, SMO, A2M, EML1, PFN3, FAM110D, WDR82, DHX32, RPS3A, FBXW12, KRTAP9-4, ANP32B, PLS3, DOK3, TEKTL1, EFNA1, EFHD2, ZSCAN26, SEC61G, INTU, DPPA3, DGKB, PGF, UBXN10, ATRX, AKTIP, DEPP1, PUS1, SLC66A2, ABCD4, LDHA, IFT46, ARPC2, CAPZB, PKM, ERG, STAM2, NASP, MARCKS, OR1I1, RHOBTB1, RAB35, IL4R, PTHLH, COXFA4L2, ATPSCKMT, FLT1, SVOPL, COL15A1, ZNF540, PDK3, TRPM2, TCF3, VPS13D, PTPN12, DIPK1B, SNCB, MIMS1, CCNY, PDZD7, SNAPC1, CMPK1, CDC42, TRPM1, CBFA2T3, KISS1R, RAB30, ENG, TFPI, ARMCX1, CDK2AP1, ZC3H6, PDGFRB, CDK8, EGFR, TSG101, ARG2, STARD8, PID1, BTBD17, USP47, CARD16, GRAMD2B, C2, FSCN1, GAB2, DMRT3, ALDOA, DNAJC28, EIF4E3, PARD3B, TRIM23, CDC42EP2, INSR, CAMKK2, BNIP3, PFKL, KBTBD3, CAND2, ZNF569, ZIC1, STC2, NXF3, ANKRD35, KCND3, EPO, KDM4B, CTDP1, P2RY11, NOL3, RPL39, SSR2, TPSB2, TMEM87B, RPA4, NCALD, ARHGAP12, EVA1B, MINDY4, ASB9, IBSP, PPAN, FZD4, REXO4, C3orf38, IGFBP4, ARCN1, IFITM2, CALHM5, MMP14, TES, STRA6, RPH3AL, JARID2, KHDRBS1, FAM167B, NOP10, SPAAR, LPAR4, ADORA2A, FAM219A, ISCU, RAB6A, C1QTNF2, DPYSL4, BCL10, HNRNPL, SLF2, RPL10A, ARAF, KCNT2, SHMT2, STON1, LST1, SLC25A13, ETS1, CLDN5, PIP5K1C, RIMKLA, TMEM204, PREX1, TEAD4, COL27A1, BCL2L1, PUS10, JRKL, AK4, RBPJ, CPEB3, EDNRB, SNX32, DLL4, MGLL, TTC8, PVALEF, SLC68A1, CNTN3, STK32C, ARID3A, AGPAT5, FGF14, BTG4, PRPF19, RALGAPA2, SACM1L, TBL1X, CEP126, COL4A2, HDAC7, RBP7, KMT2A, SYDE1, F12, BEND5, ARHGAP4, ENKUR, DNAAF4, KCTD6, PRKCH, FCGR1A, SEMA6B, SAMD8, ARHGEF15, PCP4L1, PRPF31, CLEC14A, SAP130, GPR4, RPP14, CCDC66, RASIP1, CDH12, CYB5A, GNPDA2, RAB44, SLC12A1, CERT1, TM4SF18, NUDT21, GALNT8, RAD17, ZNF451, SLC8A2, DOCK1, TNIP1, WASF2, EEF2K, CDH5, SYT14, ARFIP1, INPP5A, TPI1, RNF180, LINGO1, HSPB7, LRRK2, KSR1, RPLP0, PPM1M, SRSF9, FAM181B, JAG1, SPAG4, WWTR1, CFAP96, RPS5, RHOC, GPRASP3, SMOC2, VASH1, S100A10, MTREX, VASP, NHS, MKRN2, MRTO4, HIC2, ARHGEF4, THAP6, CCNG2, FAM20C, PHYHIPL, CERKL, MLYCD, HIGD1B, SLCO5A1, IMPDH1, SEMA3F, NEDD9, CSNK1G2, ABI3, FAM171B, CWF19L2, CEP15, TNFAIP1, AK2, TOR4A, FGF11, PPDPFL, ITGB1BP2, CLASP2, ARHGAP26, RIMBP2, CTDSP1, SLC35E4, AFAP1L1, ENPEP, TIRAP, ATP6V0E2, ZSCAN12, MRPS2, PECAM1, CD300A, PLEKHG2, BICDL2, CD163L1, DYSF, RASGRP3, CTDNEP1, TIPE1, ARHGAP15, CDK6, DNM1, CDH23, S100A4, TMEM45A, PLA2G4A, OR11A1, PABPC4L, FOLR2, ADGRL4, MIER2, AIF1, TARS3, CCDC136, PRDX4, AFTPH, P4HA2, EEFSEC, ZC3H15, CENPB, MYOM1, C2orf69, PIEZO1, AASDHPPT, MAP4K2, MYO3B, R3HDM4, VDAC1, GRAPL, SLC28A1, ERICH4, SYNM, PRR7, GRIK5, TMEM25, CHMP7, KRTAP29-1, MAP3K6, CNOT8, ZCWPW2, CACNA1B, RNF24, FAM199X, TRMT11, IRGM, ARV1, HSD17B12, SLC13A3, PLEKHM2, DDOST, RUSC1, CEP295, PGAM1, QSOX2, DNAH11, TSPAN17, RBM4B, NSL1, TUBB4B, MYL12A, RILPL2, TSKU, RHEX, GPR160, RIN2, ORC3, TMSB10, PDGFB, KRT75, MAB21L4, MID1IP1, HMG20B, WDFY2, RAMP2, MLKL, SEMA4B, TTBK2, EIF4EBP2, ZBTB17, ZBED4, TMEM185A, JAKMIP1, NRBP1, PDILT, PFN1, SPNS2, ITPK1, CMTM7, NEGR1, TDRKH, VWA3A, PHLPP2, PLPP2, HLA-DQB1, SLC75A1, RRN3, GPI, KRT84, MCF2L2, TIPE2, SLC5A10, DLG2, ID3, GIMAP4, RIC3, KIAA2013, SHROOM4, LMBRD2, RFX5, RAB40C, TEAD2, NKIRAS2, HOATZ, NUDCD2, SNX24, SLC41A2, HUS1, TARBP2, TAF3, RFLNB, MARCHF10, ZIC4, EFCAB3, RAPGEF1, MYOF, SYNPO, ZNF396, CABP4, NAAA, CFAP68, TRPC6, SH3BP2, RNASE1, ADGRG1, SSH3, FABP7, CLEC1A, MT3, IGSF9, BCKDK, SLC18A1, IPO4, PIH1D1, C1orf52, CCDC102B, MAF, MDFI, BLMH, ZNF589, TFR2, CD34, GMFG, BLZF1, GNG5, ORAI1, LPAR6, UNC80
